Paper: PMC9198382
Gene lists read by software from the paper's tables and supplementary files (Rummagene). Names were converted to human gene symbols, whatever the organism studied; row order is not kept.

Column: main.nxml--Unnamed_0
Genes (18): FGFR2, ARID1B, KRAS, MYC, IDH2, IDH1, RET, TP53, MET, BRAF, PIK3CA, BAP1, PTEN, FGFR3, ARID1A, ERBB2, SMAD4, FGFR1
